Paper: PMC11540791
Source: Rummagene, which extracts columns of genes from supplementary tables. Genes are given as human symbols even where the study used another organism, and not in the table's order.

Column: Table6.xlsx-Sheet1-Supplementary_Table_6_The_272_hub_genes_identified_in_the_intersection_of_two_modules
Genes (268): ZNF365 SERPINB6 GPRASP2 NCALD SRD5A1 RNF175 STAT4 TRIM56 PRPS2 CDC42EP4 GLRB TMEM132D STAR ELMOD1 GLT1D1 ATP6V1B2 OSBPL10 ATL1 CISD1 PCLO NECAP2 NRXN1 ATP8A2 TAFA2 R3HDM1 SCN2A PCSK1 GPR158 ELAVL2 CEP41 CAP2 SLC60A1 SYT1 CDH13 OXCT1 DYNC1I1 CHN1 ENO2 EID2 TRIM37 TUBA4A ACOT7 PTPRR MRPL15 NELL2 TSPYL5 UCHL1 DLEU7 MYCBP2 ITFG1 CBLN4 NAP1L3 BEX5 SYT13 SH3GL2 CKMT1B RNFT2 TSPAN13 CLTA RGS4 TMEM14A USP11 BEX4 PGAP4 CRYM SUSD4 CD47 SERPINI1 LHFPL5 OLFM3 KCNC2 FAM216A ATP5F1B EEF1D MPST KCNS2 PARP10 ERICH3 SLC9A6 GABRG2 SMYD2 MAL2 GABBR2 CAMKV FAM241B GPI SV2B JAKMIP1 FBXL7 YWHAG SLITRK5 TBL1X COXFA4 PFN2 ATP2B1 SLC25A4 PCSK2 RFK ATP6V1H CKMT1A ATRNL1 CNTNAP2 MLLT11 ELOVL4 NAPB UCHL5 SNX10 TCEAL6 SNAP25 TSPYL1 NEFL CCK DYNC1LI1 SNAP91 CNKSR2 FGF13 HVCN1 GABARAPL1 PTPN3 CAMTA1 NEGR1 GNG3 NPTN CDK14 ZNF25 MOAP1 HPRT1 OLFM1 GPRASP1 RAB13 DPP6 UNC5D GABRA1 VSNL1 SNURF PLK2 MB21D2 ITPKB CNIH3 YWHAB BTBD10 MAPK9 SVOP RTN3 NAP1L2 NEFM BEX2 SLC4A10 CNTN4 NDUFC2 CELF4 CPEB1 INPP5F MYT1L NSF ZCCHC12 RIT2 PPP3CB VDAC2 ALDOA PI4KA HMGCLL1 PDE1A RTN1 OPCML SCG5 SYN2 CDK20 AP3B2 ME3 FAM3C BTBD8 MAP1B HINT1 ATP6V1E1 STYK1 RFPL1 ZNF804A TRHDE KCNJ3 NECAP1 PAK3 YWHAH TAFA1 SNCA ATP1A1 EPHX4 ROBO2 LMO4 MLIP FGF12 FXYD6 FAR2 ATP2A2 SMO TMEM268 ATP5IF1 ADD2 B4GALT6 NELL1 CCNA1 HS6ST2 CA10 STMN2 NBEA MYO5A ADGRB3 PGAM1 MDH1 BEX3 NDFIP2 NDUFAB1 ITGB5 LRATD1 PCMT1 GABRD FAM234B PAK1 BEX1 GOT1 PGM2L1 TAGLN3 BASP1 SPRYD7 MAPKAPK2 ACTR3B NRXN3 STXBP1 NAP1L5 FAM81A ATP1A3 KHNYN SEZ6L2 PTPRN2 TSPYL4 DNAJC6 LDB2 FRRS1L LARGE1 FRMPD4 DMRTC1 AUH GAD1 MAGEE1 CAMK4 CHGB PIEZO1 DOK1 GAP43 CHAF1B CD200 UBE2T SMYD3 DDAH2 FBXL2 ATP6V1G2 VTA1 RNF128 RBFOX2 NMNAT2 ANKRD39 TUSC3 RGS7 DCLK1 ENTPD3 SEH1L ENC1 KCNA4

Column: Table4.xlsx-Sheet1-Supplementary_Table_4_The_759_hub_genes_in_the_turquoise_module_associated_with_Alzheimer_s_disease
Genes (740): FBXL2 NAP1L3 HEBP2 ANKRD39 MDH1 SLC9A9 NMNAT2 ATL1 CELF4 PGAP4 TAFA1 EMP3 GOT1 LRTM2 GSDMD KCNC2 SELENOH VSNL1 HMGCLL1 IQGAP1 NAPB SLC25A4 DLEU7 ENO2 PCSK1 CEP15 ID3 ATP2B2 NDUFAF5 IFITM2 FAM3C IFITM1 PLEKHB2 CDK14 NECAP2 NPTN TUBB2A TCL1B MICA TSPYL4 SLC30A9 PCDH8 MAGEE1 MDH2 CLTC DDAH2 USP11 SDHAF4 CHL1 ATOH8 TMEM17 GABBR2 PANK3 TRMT9B SCN2A MLLT11 ZFHX3 CDH9 PRKD3 ATP2B1 PFN2 ZMAT4 ERBIN SUSD4 STK38 GLRX2 ENTREP1 TUBA1C BEX5 BAZ1A STOM DNM1L TBC1D7 IMPA2 C1QL3 SLCO4A1 MCHR2 CALB1 YWHAH PRSS16 FGFRL1 FRMPD2 KCNK1 GPT2 ELAVL4 ABRACL PLAAT1 SMOX CASP6 NPFF KCNAB1 CBLN2 CD200 CMAS SCN3B FKBP1B ELAVL2 PXN CORT DBI TRIM37 PLK2 MAPKAPK2 TAGLN3 MAP1B PPEF1 CISD1 PCDH19 RTN4 SIDT1 NEFM FHL2 EYA2 CYCS HTR5A PALLD EVA1B PTPN3 FGF13 CLIC1 TRIP6 FXYD6 CPEB1 STYK1 SV2B SEH1L STAR CLEC2L DDR1 OPN3 JPT1 TSPAN7 DMRTC1 GPR155 PLCL2 BEX4 VDAC2 SPTSSB SEZ6L CLTA PLXNB1 FRRS1L PAK3 AKR1C3 CGNL1 COX5A ERICH3 GRAMD1B NDUFC2 PPFIA2 RTP1 ELOVL4 LMO4 FAM111A TERF2IP GNG3 MSN KCNJ6 PDE1A OCA2 UQCRFS1 COXFA4 GOT2 A4GALT CNTN4 CHCHD6 PTPN13 SNAP23 PDP1 ACSBG1 PHF10 MXI1 STXBP5 ZNF233 CAP2 NTN4 PPP3CB NDN ATP1B1 BTBD8 LRRC49 SLITRK1 GNG5 RFK RHBDF1 RGS4 POLR3K DGCR6 BEND5 RNF128 DHRS3 NAP1L2 NDFIP2 RNASEH2B C20orf141 DYNC1LI1 ATP1A3 CPNE4 ITGB5 SVOP MRPS23 RAD18 MAL2 SNURF TNS1 SLC30A3 PDGFRB RELA TXNIP CBLN4 GABRG2 TOMM70 MCL1 GLRB NACC2 PHF21B NELL2 SEZ6L2 SLC39A10 VIP PIN1 TNFRSF10D HAP1 UBLCP1 STXBP1 ATP8A2 NREP MRPL15 STMN1 ATP6AP2 WSB2 C1QTNF4 BRMS1L KCNIP4 LGALS8 UGP2 ARHGAP20 GRIN3A SH3BP4 SPRYD7 CARD6 FAM234B ITPRID2 LAMP5 PARP14 CFLAR MYT1L DCLK1 FAM81A UQCRH ADTRP GPR158 PARP10 CD302 OXR1 FAR2 KIFAP3 CD59 CHGB IL4R TMCO4 MAPK9 STMN2 NOL4 KIAA1549L TUBB6 FYRD1 TTC9 PGAM1 ATP5F1B HPCAL4 SH3GL2 GNA13 EIF4E RASSF5 SLC39A1 ATF7IP2 SOX9 FOXO1 CNKSR2 VDAC1 RIMBP2 LRP10 NETO1 UBE2T HPRT1 UCHL1 TCIRG1 CDC42EP4 C4A CCKBR POLR2K FBXO16 MOB3C SPA17 RTN1 HAPLN1 RBFOX2 STK3 MARK1 SCG2 GNB5 SMYD2 CSRP1 CKMT1B GFOD1 ATP6V0E1 LMBR1 FBXW7 SNAPC5 HTR2A SCN8A GAD1 PLIN2 PTBP1 COPS7A KCNA4 TRIM38 TMEM14A EEF1D SGIP1 NBEA PRMT8 NIBAN2 PSMB8 PCMT1 MAGED1 GPRASP2 NECAP1 CIDEA SYN2 STMN3 PXDC1 HTR2C TRHDE BCL6 EFNA4 TCEAL7 TBC1D9 TCEAL6 CHDH ZNF385B TSPAN13 YWHAB JAKMIP1 ATCAY STAT4 ST6GALNAC5 YBX1 YWHAG FBXL7 NFKBIA FERMT2 TNFRSF10B MOB4 SLC52A3 SCOC SRGAP1 BEX3 PI4KA NRN1 CD47 GRIK1 VASP ALPG PNMA1 BEX2 BASP1 PCSK2 SMYD3 OPCML MYD88 FFAR4 KCNJ3 SLC32A1 WLS TSPYL1 SPATA7 NELL1 SLC15A3 MAGEH1 ADCY2 FAM241B GABARAPL1 B4GALT6 SP110 FAM161B NKIRAS1 ADCYAP1 UCHL5 RAB3C ATP1A1 TMEM130 GAD2 NEFL GUCY1B1 NFE2L2 SCAMP1 CDC42 R3HDM1 PLEKHA7 CDCA5 CALCOCO2 TIMM8A CDC40 TUBA4A ACTN2 TMEM268 CAMK4 KHNYN TSPO GSTA4 ADCY1 TRIM21 IFITM3 DLAT NMS BCAS2 NDUFA5 ABCA1 PCP4 FGF9 GPRASP1 CFC1 RNFT2 IGF1 EZR PLCE1 LRRC73 CBFB ACTL6A LARGE1 TMEM65 ABHD4 DOP1B NIPSNAP1 AQP11 ANXA5 CRH PAK1 NPY5R GABRA1 ATP6V1E1 COLGALT1 ADGRB3 CREG2 TAC1 DCAF6 MFNG GFAP HECW1 CDC42SE2 TNFRSF1A NXPH1 MAP2 CMTM3 LRFN2 CKMT1A CMTM6 RHBDF2 SYT4 INHBB PNMA2 ZFP36L1 DPP6 PRICKLE1 UNC5D AP3B2 SIX5 CRYM ACTR3B CDKN2D ATP5IF1 GABRD KCNV1 MOV10L1 DNM3 CNTNAP2 TNIP2 ZCCHC12 ZNF365 DOK1 LRCH4 ATP6V1G2 HS6ST2 ARAP1 VKORC1L1 TP53INP1 OLFM3 HVCN1 NXPH2 PCLO GLT1D1 TSPYL5 STRIP2 GNG2 SNAP91 RAMP1 SLC26A6 DPP10 ABHD12B SLC10A4 NLK SLC4A10 AUH C1orf74 SNCA SNX10 ELMOD1 PGM2L1 DYNLT3 HEPH CCDC50 GPR146 NAP1L5 WDR6 GRIA1 NPTX1 DYNLT1 EMILIN1 NDUFS4 MAGI1 GRIK2 STAT5A KCNS2 PECAM1 TMEM132B C1orf115 PHF14 TUSC3 FAM216A MT1X ROBO2 ROM1 NEGR1 DYNC1I1 ATP6V1B2 KCTD8 SUSD1 KIAA0513 ATP6V1H RAB13 PCP4L1 HDAC7 MCTS1 SERPINB6 NSF CHRM3 ATRNL1 EMX2 HSPB3 RGS7 KCNB2 SLC9A6 NXN TBL1X PACSIN1 PHF19 B3GALT2 KLF15 DDX25 PRKCZ ENC1 ACOT7 TCF3 EGR3 LGI4 INPPL1 QPCT CHN1 SYNGR3 NDUFAB1 PPP1R14C ME3 GNRH1 MLIP TOMM20 PRPS2 ATP2A2 RUNDC1 LRP4 ADD2 RFPL1 NRXN1 LDB2 OLFM1 KCNK3 PPL RASL12 MOAP1 IL17RB SIPA1 C4B CA10 SORCS3 ATP5F1C CAMTA1 CLDN5 CTDSP2 FXYD3 PRDM12 MRPS30 MAD2L1 ALDOA YWHAZ NRIP3 PIEZO1 EPS8 LHFPL5 FAM107A GPI SYT1 GAP43 CHAF1B MPPED1 SUB1 CCK BDNF EPHX4 BEX1 FGF12 GIMAP5 HERC5 TRIM56 NRSN1 ITPKB MYO5A MB21D2 SNAP25 ACTR10 HDAC1 MPST HINT1 SLITRK5 TMT1A NPC2 IARS1 NEUROD6 SASH1 SERPINI1 PAFAH1B1 RNF112 TOB2 CAMKV CHST3 GRIA2 TCEAL5 HCN1 ITFG1 HABP4 BOC EIF4A2 FRMPD4 GIMAP4 SST TNFRSF1B SMO TRAF3IP2 TAFA2 TASP1 CCNA1 CDH8 PLEKHF1 DIRAS2 CDK5R2 MAGEL2 GPR61 PTPN5 CHML ELOVL7 REEP1 PON2 NCALD PTPRR OSBPL10 ENTPD3 BHLHE23 NRXN3 CEP41 ZNF25 PPM1E SYTL4 CNIH3 MYCBP2 NME1 SRD5A1 CDA NRG3 RTN3 NGEF KCNG3 DLG3 CMSS1 CDK2AP2 SCG5 MAST3 RDH12 LRATD1 TM6SF1 NME5 VTA1 B3GALNT1 RIT2 NETO2 LONRF2 SLC60A1 INPP5F RASGRP1 KHDRBS2 EID2 MECR MAP2K1 SLC16A14 ZNF804A TMEM132D CDH13 DLX1 TPD52L1 RNF175 PJA2 SYT13 DDX1 RBP4 LRRC32 PPP1R14B FGF14 GABRA5 KCTD1 DNAJC6 CDK20 DMXL2 BTBD10 LRRC4C OXCT1 STAT3 ZHX2 PTPRN2 AFF1 EMP2 STXBP5L

Column: Table5.xlsx-Sheet1-Supplementary_Table_5_The_297_hub_genes_in_the_turquoise_module_related_to_cuproptosis
Genes (292): ATP5IF1 RIT2 MYO5A RGS7 FRRS1L FAM3C OPCML MRPL15 INA TSPYL5 ATL1 ATP6V1B2 SRD5A1 MOAP1 MLLT11 LARGE1 YWHAB NAP1L2 NSF TMEM268 SNURF RAI14 OXCT1 EID2 NEGR1 MB21D2 CNTNAP2 ACTR3B GABRG2 PREPL FBXL2 BBS7 FAM234B FGF13 SVOP SYN2 ATP5F1B CHAF1B CAMKV CPEB1 PIEZO1 SH3GL2 SERPINI1 SERPINB6 NPTN TCEAL6 FXYD6 GABRA1 UNC5D UBE2T FAR2 FAM81A SLC9A6 GABARAPL1 LMO4 XK ITGB5 BEX5 GABRD DLEU7 SMYD3 INPP5F AMPH SLC60A1 BEX1 GPRASP3 GPR158 ZNF804A NEFL CBLN4 OLFM1 SLC4A10 CACNA2D3 SNCA GLT1D1 NDUFAB1 GPRASP2 SLC25A4 COXFA4 VSNL1 R3HDM1 SPRYD7 ATP2A2 TRIM56 STYK1 KCNJ3 NELL1 TBR1 STMN2 RNF128 GLRB PCSK1 SYT1 PARP10 YWHAG SNAP91 DYNC1LI1 RAB13 TUBA4A B4GALT6 ADGRB3 MDH1 GPR22 ENO2 FGF12 MAPK9 FAM216A CNKSR2 GAP43 LDB2 PGM2L1 PTPRR BTBD8 MAPKAPK2 MPST ATP2B1 FBXL7 CCNA1 ATP8A2 PTPN3 CD47 DPP6 ATP1A3 NDUFC2 DCLK1 SEZ6L2 PI4KA ELMOD1 RGS4 SEH1L RBFOX2 NEFM CKMT1A RTN1 LHFPL5 INPP4A MAGEE1 NRXN1 STXBP1 ATRNL1 ANKRD39 CDK14 DNAJC6 BTBD10 ZCCHC24 LRATD1 NECAP2 BASP1 CHN1 SYT13 EPHA4 RAB6B PTPRN2 TSPYL1 CCK CNTN4 SUSD4 TMEM132D CNIH3 TRHDE NDFIP2 NMNAT2 PCLO SLITRK5 SMYD2 NCEH1 ITFG1 PAK1 CLTA NAPB KCNS2 PLK2 NCALD DOK1 BEX2 BEX3 KCNA4 GOT1 TUSC3 EPHX4 ERICH3 MAL2 ACOT7 SV2B MYCBP2 ATP1A1 AUH JAKMIP1 DMRTC1 TBL1X CHGB PGAP4 ATP6V1E1 ROBO2 EEIG2 NRXN3 TAFA2 CAMK4 ENC1 ELAVL2 TSPAN13 NELL2 TMEM14A PGAM1 RFK RET NUDT11 GAD1 HINT1 ZNF365 CDC42EP4 GABBR2 MLIP ZNF25 HPRT1 VDAC2 STAR STAT4 DYNC1I1 USP11 DDAH2 ATP6V1G2 YWHAH EEF1D PRPS2 CELF4 HMGCLL1 SCG5 OLFM3 CDH13 MCF2 UCHL5 GPRASP1 GABRA4 SNX10 PPP3CB RTN3 NAP1L3 OSBPL10 CAMTA1 FAM241B PFN2 UCHL1 ATP6V1H CDH18 ALDOA RASL11B VTA1 CD200 PCSK2 NAP1L5 KCNC2 NBEA ME3 MYT1L RNFT2 CEP41 TRIM37 HS6ST2 CISD1 CA10 KHNYN ITPKB GPI TAGLN3 TSPYL4 CDK20 ELOVL4 ENTPD3 GNG3 BEX4 CRYM RFPL1 CAP2 HVCN1 SNAP25 RNF175 PCMT1 ZCCHC12 SMO PAK3 SCN2A CKMT1B AP3B2 FRMPD4 PDE1A EPDR1 ADD2 MAP1B MAP2K4 TAFA1 NECAP1
